Source: Rummagene, which extracts columns of genes from supplementary tables. Genes are given as human symbols even where the study used another organism, and not in the table's order.

Genes (6): GRIN2A GRIN2B GRIN2C GRIN2D GRIN3A GRIN3B
Column: 1471-2407-13-468.pdf-2-Unnamed_7

Paper: PMC3852080
